Paper: PMC12226239
Source: Rummagene, which extracts columns of genes from supplementary tables. Genes are given as human symbols even where the study used another organism, and not in the table's order.

Column: v1.xml-Table_1-Gene
Genes (5): AQP5 MUC5AC MUC5B SFTPB SFTPD
